Source: Rummagene, which extracts columns of genes from supplementary tables. Genes are given as human symbols even where the study used another organism, and not in the table's order.

Genes (5): F8, F11, F2, F3, F5
Column: 41598_2021_Article_4643.nxml--Intervention_group_df_5719
Caption: trapped were unevenly distributed among floors in the apartment blocks. As presented in Table **3**  Number of Ae. aegypti caught per trap per week in each floor in intervention and control groups (mean ± standard error)GroundF3F6F9F12F15

Paper: PMC8755775
